Paper: PMC13811560
Source: Rummagene, which extracts columns of genes from supplementary tables. Genes are given as human symbols even where the study used another organism, and not in the table's order.

Column: cvag147_supplementary_data.pdf-1-Protein
Genes (5): CD68, FLT1, ICAM1, MRC1, PECAM1

Column: cvag147_supplementary_data.pdf-3-CCL2
Genes (5): CX3CL1, HGF, IL3, MMP3, RBP4

Column: cvag147_supplementary_data.pdf-3-CCL3
Genes (5): CXCL2, FGF7, ICAM1, IL4, MMP9
